Paper: PMC4899720
Source: Rummagene, which extracts columns of genes from supplementary tables. Genes are given as human symbols even where the study used another organism, and not in the table's order.

Column: srep27514-s1.xls-Sheet1-Symbol
Caption: Supplementary Dataset 1
Genes (321): ACO1 ACOX2 ACSS2 ADAM19 ADGRG1 ADM AHNAK AIDA AKR1B1 ALDH1A3 ANGPTL4 ANKIB1 ANTXR2 ARHGDIB ARL5A ASB3 ASNS ATP1B1 ATP9A B2M BAMBI BHLHE40 BIRC3 BMP6 BST2 C2CD5 CALB2 CAMK2N1 CAPZB CAV1 CCDC28A CCL5 CCNE2 CD163L1 CD24 CD68 CDC23 CDC25B CDC42 CDC45 CDCP1 CDH1 CDH3 CDK6 CDKN2B CDKN2C CEACAM1 CHD7 CHGB CHORDC1 CITED4 CKS1B CLDN1 CLDN12 CLDN7 COL13A1 COL5A1 COXFA4L3 CRABP2 CRTAP CTSH CTSV CTSZ CUL5 CXADR CXXC5 CYP1B1 DCBLD2 DCP2 DDAH1 DDX60 DPY19L1 DUSP1 DUSP5 EFEMP1 EGFR EGR1 EHBP1 EIF1 EIF1AX EIF2AK2 ELL2 EMP1 ENOPH1 ENSA EOMES EPAS1 EPCAM EPSTI1 ERP27 ESPL1 EVA1A F2RL1 FERMT1 FOS FOXA2 FUBP3 G0S2 GAS6 GLDC GPX1 GSK3B GTPBP3 H1-0 H2AC18 H2AC6 H2BC12 H2BC5 HABP4 HACD2 HBEGF HELZ2 HERC5 HERC6 HFE HIBADH HLA-A HLA-B HLA-C HLA-E HLA-F HMOX1 HS3ST3A1 HSDL2 ID2 ID3 IDH1 IFI27 IFI35 IFI44 IFI44L IFI6 IFIH1 IFIT1 IFIT2 IFIT3 IFITM1 IFITM3 IGFBP3 IRF7 IRF9 IRX3 ISG15 ISG20 ITGA2 ITGA6 JARID2 JUN JUP KIF14 KIF4A KLF2 KLHDC3 KLK5 KLK6 KRT19 LACTB LAD1 LAMP3 LARP4B LEPROT LIN28B LIPA LITAF LPIN1 LRP8 LRRC38 LRRC58 LSM7 LTBR LYAR MAL2 MARCKS MCL1 MERTK MGP MLF2 MMP1 MOSMO MPZL2 MSRB2 MT1A MT1F MTAP MTHFD2 MTOR MUC1 MX1 MYH9 NEMP1 NETO2 NFAT5 NFATC2IP NR2F6 NR4A2 NRAS NTAQ1 NTSR1 OAS1 OAS2 OAS3 OASL PABIR2 PAK2 PARP12 PARP9 PDCD2L PDLIM1 PEG10 PHF11 PHLDA1 PI3 PLAAT4 PLAU PLAUR PLCG2 PLSCR1 PNPT1 POLR2D POLR3G PRKAA1 PRKAB1 PRRC2C PRRG2 PSAT1 PSMB8 PSMB9 PSME2 PTHLH PTP4A2 PYGB RAB22A RAB25 RAB8B RABGGTB RAF1 RAI14 RBM47 REEP5 RGS2 RGS4 RHOB RIGI RNF182 RPL34 RPS6KB1 RRM2 RSAD2 RTL8C S100A9 SAMD9 SAP30L SCG2 SCNN1G SELENOT SEMA4B SERPINA3 SET SETD3 SFRP1 SHFL SKP2 SLC20A1 SLC2A10 SLC2A3 SLC3A2 SLC4A7 SLPI SNRPN SOX9 SP100 SP110 SPCS1 SPINT2 SPP1 SPRY2 SPRY4 SPTSSA SRC SRGN SRP14 SRPX STAT1 STAT2 STC1 STC2 TACSTD2 TAP1 TDRD7 TFAP2C TGFBI TGFBR2 TGM2 TICAM2 TLE5 TMEFF2 TMEM156 TMEM158 TMEM41B TNFRSF6B TNS3 TRIB1 TRIB3 TRIM21 TRIP13 TRUB2 TSC1 TWSG1 TXNRD1 UBASH3B UBE2E1 UBE2L6 USP18 VAV3 VGF XBP1 YBX3 ZFP36L1 ZMAT3 ZMIZ1 ZNF365

Column: srep27514-s4.xls-Tabelle1-Legend_Target_genes_qPCR_assays_and_siRNA_pools
Caption: Supplementary Dataset 3
Genes (21): B2M EGFR ESD ESPL1 GSK3A GSK3B ITGB4 LEPR MTOR PIK3C3 PRKAA1 PRKAB1 RAF1 RPS6KA1 RPS6KB1 SRC STK11 TRUB2 TSC1 TSC2 WDR3

Column: srep27514-s3.xls-Tabelle1-Unnamed_6
Caption: Supplementary Dataset 2
Genes (20): BCL10 EGFR ESPL1 GSK3A GSK3B ITGB4 LEPR MTOR PIK3C3 PRKAA1 PRKAB1 RAF1 RPS6KA1 RPS6KB1 SRC STK11 TRUB2 TSC1 TSC2 WDR3
